Paper: PMC13661285
Source: Rummagene, which extracts columns of genes from supplementary tables. Genes are given as human symbols even where the study used another organism, and not in the table's order.

Column: 41589_2026_2237_MOESM1_ESM.pdf-14-Carboxylic_acid
Genes (11): C3, C5, C6, C2, C7, PLAC8, C12orf57, SUPT20H, BBS9, C4A, C9

Column: 41589_2026_2237_MOESM1_ESM.pdf-55-Unnamed_3
Genes (6): CKLF, POLR3G, POLR3E, CD82, MIEN1, POLR3F

Column: 41589_2026_2237_MOESM1_ESM.pdf-68-Unnamed_3
Genes (5): C9, SUPT20H, C4A, C3, C7

Column: 41589_2026_2237_MOESM3_ESM.xlsx-FigS1-Unnamed_7
Genes (8): C6, C2, C12orf57, C5, C7, C9, C3, C4A
